Source: Rummagene, which extracts columns of genes from supplementary tables. Genes are given as human symbols even where the study used another organism, and not in the table's order.

Genes (14): ATF1 BHLHE40 CEBPB CREB1 DR1 FOS JUNB JUND LBP MAFF NFKBIZ PTPRT SPIDR SUMO2
Column: JCP-233-5370-s004.docx-0-Table_S2_Possible_genes_related_with_STAT3_NFIL3_signaling_axis
Caption: Table S2. Possible genes related with STAT3/NFIL3 signaling axis  Click here for additional data file

Paper: PMC5901038
